Paper: PMC12783836
Source: Rummagene, which extracts columns of genes from supplementary tables. Genes are given as human symbols even where the study used another organism, and not in the table's order.

Column: 41398_2025_Article_3738.nxml-Table_2-Exposures
Genes (12): ARTN CRP CX3CL1 CXCL5 DNER EIF4EBP1 FGF23 IL20 IL6R LTA TNFSF12 TNFSF14

Column: 41398_2025_3738_MOESM3_ESM.xlsx-Table_S1-Unnamed_1; 41398_2025_3738_MOESM3_ESM.xlsx-Table_S2-Table_S2_Causalities_in_the_forward_MR; 41398_2025_3738_MOESM3_ESM.xlsx-Table_S3-Unnamed_1; 41398_2025_3738_MOESM3_ESM.xlsx-Table_S4-Table_S4_Heterogeneity_Test_Results_Based_on_the_Inverse-Variance_Weighted_IVW_Model; 41398_2025_3738_MOESM3_ESM.xlsx-Table_S4-Unnamed_7
Genes (94): ADA ARTN AXIN1 CASP8 CCL11 CCL13 CCL19 CCL2 CCL20 CCL23 CCL25 CCL28 CCL3 CCL4 CCL7 CCL8 CD244 CD274 CD40 CD5 CD6 CDCP1 CRP CSF1 CST5 CX3CL1 CXCL1 CXCL10 CXCL11 CXCL5 CXCL6 CXCL8 CXCL9 DNER EIF4EBP1 FGF19 FGF21 FGF23 FGF5 FLT3LG GDNF HGF IFNG IL10 IL10RA IL10RB IL12B IL13 IL15RA IL17A IL17C IL18 IL18R1 IL1A IL1B IL2 IL20 IL20RA IL22RA1 IL24 IL2RB IL33 IL4 IL5 IL6 IL6R IL7 KITLG LIF LIFR LTA MMP1 MMP10 NGF NRTN NTF3 OSM PLAU S100A12 SIRT2 SLAMF1 STAMBP SULT1A1 TGFA TGFB1 TNF TNFRSF11B TNFRSF9 TNFSF10 TNFSF11 TNFSF12 TNFSF14 TSLP VEGFA

Column: 41398_2025_3738_MOESM3_ESM.xlsx-Table_S5-Table_S5_Pleiotropy_assessment_for_the_significant_results_of_forward_MR_analyses
Genes (31): ADA ARTN CCL23 CCL4 CCL7 CD40 CD6 CRP CX3CL1 CXCL1 CXCL5 DNER EIF4EBP1 FGF23 FGF5 GDNF IL17C IL18 IL18R1 IL1A IL20 IL24 IL6R LTA SIRT2 SULT1A1 TNFRSF11B TNFSF11 TNFSF12 TNFSF14 VEGFA

Column: 41398_2025_3738_MOESM3_ESM.xlsx-Table_S6-Unnamed_1
Genes (6): CCL19 CRP FGF19 IL20RA KITLG NTF3

Column: 41398_2025_3738_MOESM3_ESM.xlsx-Table_S7-Table_S7_Colocalization_Analysis
Genes (17): ARTN CCL19 CRP CX3CL1 CXCL5 DNER EIF4EBP1 FGF19 FGF23 IL20 IL20RA IL6R KITLG LTA NTF3 TNFSF12 TNFSF14
